Paper: PMC9476713
Source: Rummagene, which extracts columns of genes from supplementary tables. Genes are given as human symbols even where the study used another organism, and not in the table's order.

Column: main.nxml--Gene_symbols
Caption: The targets selected for molecular docking with andrographolide were shown in **Table 4**  Results of molecular docking between andrographolide and predicted targetsTNFMAPK8IL6IL1BAKT1
Genes (38): IL10 GSTP1 ADH1A GSTM1 MAPK8 SOD1 MAPK9 FABP4 CD44 AKT1 PON1 PRKCD CTSD CETP IGF1R SULT2A1 TTR ACE CASP7 IL1B NR1I2 ICAM1 TNF DHFR ERN1 NR1I3 HSD11B1 ELANE CBS IL6 ADH1C SERPINA1 DPP4 S100A9 F2 INS FABP1 CHRNA4

Column: main.nxml--Targets
Caption: The targets selected for molecular docking with andrographolide were shown in **Table 4**  Results of molecular docking between andrographolide and predicted targetsTNFMAPK8IL6IL1BAKT1
Genes (5): AKT1 TNF IL6 IL1B MAPK8

Column: mmc2.xlsx-GeneCarfs-Table_S2_Targets_associated_with_NASH
Caption: Supplementary data 2
Genes (522): RARRES2 CYCS HS3ST1 LEP GGT1 TRPC4AP CHST2 PPARGC1A MAPK8 TLR6 SULT2A1 ERN1 HBA1 ALB NAMPT CXCR5 KRT8 MACROD2 CASP7 RIPK3 IGF1R TIMP1 SLC23A1 LIPC YIPF1 IFNG CRP FOXP3 PPARG RNF114 HNF4A ACACB ACTC1 FGF19 MIF AKT1 SLC17A5 PRKCD TXNIP AVP CPS1 CCL4 IGF1 PTGS2 NR1H4 SMAD4 IBTK CACNA2D1 A2M FAM3A SLC6A4 LEPR CMKLR1 MAPK9 COL1A1 JCAD S100A9 HJV ADRB3 BBC3 CFLAR NR1H3 PRKCQ PZP HDAC8 ZP4 TNC CYP3A4 PTPN11 PTX3 CCN2 BIRC3 POSTN FAS INS COL3A1 UCP1 CYGB CYP1A2 F2 CCR2 IGFBP1 TLR4 ACE ABCB11 TBX20 LOXL2 INHBA MTHFR AKR1A1 P2RX7 SFRP5 CXCL10 CYP2C9 ELK1 NNMT SLC9A9 SLC2A4 YWHAZ RDH5 MET ATF4 SQSTM1 LMNA JAZF1 FAT1 RPTOR SEL1L3 NCAN VTN TTR SELE ESM1 TBP EIF2S1 CTSD HIF1A IL6 PRKAA2 ZNF267 FAM3B AOX1 CXCR4 TNFRSF1A LPL TFR2 GPLD1 AIFM1 SP1 SIRT1 CDH2 TMBIM6 TGM2 TP53BP2 IRS2 CYP2A6 TGFBR2 CASP9 C1orf94 ACADM MAOA FDFT1 ENPP1 ESR1 TCF7L2 ATM VCP DNASE1 MMP10 TMBIM1 NR1H2 KRT18 ELOVL6 CCR1 DNMT3A HADHA GH1 APOA1 MYD88 LTF G6PC1 SOST LOX APOA2 DKK1 TNFRSF11B NFE2L2 DDX60L CD44 GHRL FASN AUP1 H6PD FTO IL13RA2 TFRC ALPP CYP17A1 CRACR2A VIM CXCL8 DGCR8 BGLAP ALDH2 FASLG GLP1R MMP11 MST1 NLRP3 GSTT1 GCKR SLC40A1 MMP9 SERPINB3 BMP6 SLC23A2 LIPE SOD2 PTPN1 IL6ST PCSK9 MTTP DPP4 FST MDM2 PIN1 ACACA ONECUT2 PPP1R15A PRKDC ABCC3 SMAD3 MTOR SLC46A3 PRPH2 AFP PHB1 EGF TRIM21 CASP3 TIMP2 EEF1A1 ADIPOR1 XDH SHC1 CYP2B6 PDGFC FOXO3 IL1RN PRDX5 PPARA CELF5 POLR2D PLIN5 CDKN3 HERC4 CEBPB GCLC UCP2 CYP2J2 LUM RB1CC1 GCK CCL19 CES2 SLC25A13 CYLD SLPI HSPA5 SLC27A5 CPT1A ABCB4 GLUD1 HBB DNMT1 PDK4 TNFRSF12A STAT3 CDKN1A LDLR PDGFRB GPT CD68 LGALS3BP CSF1 SERPINE1 STUB1 CD36 LCN1 SREBF1 AREG PRKAG1 ACTN1 IL1A ABCA1 MBOAT7 PCNA SUCNR1 FNDC5 CNR1 TGFB1 CNR2 CETP PRMT7 SPINK1 LIG4 NTS SLC27A4 AOC3 ADRB1 FGFR4 MAP3K5 PON1 KRT7 NOX4 CES1 CYP2D6 MPO XPO4 GPX1 SDF2L1 PALLD PEPD EIF2AK2 CCL3 NDRG2 SREBF2 ABCC2 PARVB CPB2 CTH CYP2C19 NR0B2 USF1 AGTR1 MSR1 CCK TLR9 PTEN MAP3K11 LCAT HSPB1 CYP2E1 HP PANX1 CYP2C8 RPS27A SCD OLR1 FAP ABCG1 DEFA1 ADH1C NDUFS1 IFNA1 GCG CCRL2 BIRC5 CD40 LPA DGAT2 FABP1 BCL2 AGER XBP1 NOS2 CCL2 SPP1 MBL2 FOSL1 APOB DMGDH AGT UBE2D2 IFNL3 TXN GSTM1 EGR1 HAMP MMP2 C3 TF MERTK RIPK1 NOTCH1 AQP9 JRKL FABP4 INSR ANGPTL3 MLXIPL HGF ELANE TM6SF2 E2F1 IRF1 ST8SIA1 MAT1A IL33 CHUK CCL5 HEY1 CD14 MYC RETN ABCB7 ADRB2 GSR SAMM50 CDKN2A CTNNB1 TLCD4-RWDD3 IL6R OSTF1 HSD11B1 DDIT3 CPT2 IFNAR1 GSDMD IL10 ATF6 ATP5F1E LITAF PRKAA1 CD163 PPIG LPIN1 GDF15 CXCL16 CXCR3 JUN PLIN2 BIRC2 SPARC COL13A1 TP53 PKM RORA TNFAIP3 UQCRB CISD2 UBXN1 NFE2L1 LCN2 GNAO1 PRKAB1 HMGB1 GPNMB PLIN1 DICER1 TNFSF10 SHBG SERPINB4 AHSG LTBP3 APOA5 TJP1 SERPINA1 DROSHA LATS2 FARP1 SNTA1 RXRA UBQLN4 RBP4 APOC3 NCOA3 PRPF8 COX6B1 STAR ACSL1 ARHGEF40 SCARB1 MT-ND6 IRS1 PSG1 TGFBR1 IFNL4 SERPINA12 TLR2 IL1B EHBP1L1 ADIPOQ PNPLA3 TNF PSME2 GRK2 CEBPA DYSF SLC10A1 NR1I3 CBS PLA2G6 KEAP1 KRT19 NR1I2 SMAD7 WWTR1 CD40LG MMP1 CHIT1 LBP UBD FGF21 SH3BP5 ADH1A SOD1 TEX36 ENPP2 ADIPOR2 TUBA8 TMSB4X ACOX1 APOE GSTP1 HFE ICAM1 PEMT VCAM1 LIPA UFM1 STAT1 MAP3K7 HMOX1 CP HSD17B13 PPP2CA CAT ALMS1 CCL21 PDGFA TRIM47 GOT1 TFAP2A JAG1 BAX CYBA SLC27A2 CLCN2 APP MMP13 TRIM33

Column: mmc2.xlsx-OMIM-Unnamed_9
Caption: Supplementary data 2
Genes (56): ANO6 CYGB IL2 FCGR3B WRN STAM GH1 SLIT2 MUC7 MUC3A TDP1 ERAS LIG3 ETS2 TLR4 REL SLC1A2 PTEN CER1 RAF1 OGG1 USP8 LBR RHCE HBD IL18 MIER1 MUC3B LIG4 CHRNA4 JAM3 EGFR BUB1B HTT ETS1 NFE2L1 VEGFB STAM2 SLC6A20 DHFR FANCG SOCS2 CLEC14A SLC6A8 ERV3-1 CFTR GHR H3C1 SIPA1L3 NCOA3 HPGDS SHOX2 KRAS SIRT6 CRLF1 AHDC1

Column: mmc2.xlsx-Total_targets-Unnamed_1
Caption: Supplementary data 2
Genes (571): CRACR2A MUC7 DROSHA DGAT2 MIER1 F2 SOST TP53 TRIM21 MPO SERPINB4 PZP SLC6A4 CASP9 PRKAA2 CBS AVP GNAO1 EGF ACSL1 MERTK CCN2 VIM CD14 HMOX1 BIRC2 BIRC3 SLC46A3 MAPK9 SERPINA12 DEFA1 APOE TTR CPT2 UBD CPB2 MACROD2 OLR1 GDF15 HEY1 TDP1 ETS1 HNF4A FAT1 ARHGEF40 PRDX5 ADIPOR1 SERPINA1 KRT8 AOX1 CES2 CHUK FNDC5 SERPINE1 NR1H2 CELF5 DKK1 TXN PCSK9 TFR2 PCNA CNR1 LEPR GCKR COL13A1 NOTCH1 SLC9A9 TF TXNIP ADH1A IFNA1 CTH TRIM33 ADH1C MMP13 JRKL PTGS2 ALPP FTO MUC3A CD40 DDIT3 SLC27A4 CCK DICER1 PTEN STAT3 PRKDC LIG3 HIF1A TLR9 SHOX2 LIG4 C1orf94 PRKAG1 WRN MAT1A PON1 RARRES2 CCR2 PLA2G6 JAM3 ACTN1 MIF PPP1R15A TGFB1 EIF2S1 BIRC5 FDFT1 ERV3-1 RIPK3 CD44 SLC6A8 MAOA USP8 CEBPB ESR1 CFLAR MAP3K11 UQCRB STAR CYP3A4 CLCN2 PDGFC SLPI RETN FOXO3 PRPH2 MYD88 FGF19 IL10 CCL19 TLR2 PIN1 CLEC14A SMAD7 CD68 ABCB7 FGFR4 XDH IL13RA2 SNTA1 CP FASLG HJV CCL2 RIPK1 EGR1 TIMP2 TNFSF10 IFNL4 IFNAR1 P2RX7 XBP1 FAM3A GSR CASP7 HBB STAM2 PSG1 SREBF1 EEF1A1 GSTM1 SLC6A20 TGM2 TNFRSF11B PPARA LGALS3BP LIPC SLC27A2 HS3ST1 PRPF8 SLC40A1 ABCG1 DNASE1 SLC23A2 TNFAIP3 ENPP2 JCAD MMP9 UFM1 CD36 FGF21 PPARG IFNG SP1 IBTK SIRT6 RDH5 CXCR5 CPS1 CCL3 FABP4 TFRC SMAD3 VCP SQSTM1 CYP2C8 TBX20 ADIPOQ HFE ATP5F1E KRT7 CXCL16 TMBIM1 SHBG AOC3 TNFRSF12A ZNF267 FABP1 AHSG CFTR ACACA SCARB1 PTPN1 TLCD4-RWDD3 LBR GSTP1 H3C1 DPP4 KEAP1 TLR4 AGT RXRA ICAM1 APOC3 UBE2D2 SH3BP5 COL3A1 ATM DMGDH IL6 COL1A1 LATS2 ACE SLC2A4 PLIN5 CYGB YWHAZ COX6B1 GPT PDGFA EIF2AK2 CES1 SLC17A5 KRT18 IL33 MTTP MAP3K5 TJP1 CYP1A2 AKT1 TGFBR1 FAM3B CYP2D6 ADRB3 FAP ALMS1 PHB1 DGCR8 PALLD NFE2L1 DNMT1 SDF2L1 DDX60L ERN1 CCL4 MET ACOX1 ADRB2 ELK1 ZP4 IRS1 NTS GSDMD ABCB4 NDUFS1 JUN HBA1 ACADM CCRL2 NDRG2 PSME2 FOSL1 DHFR ESM1 CCL5 PTX3 C3 NLRP3 MTHFR TMSB4X CDH2 GCLC NAMPT SIRT1 YIPF1 CISD2 SCD AGER BGLAP GOT1 MMP11 NR1I3 KRAS SLC27A5 ALDH2 RHCE AGTR1 NCOA3 ABCC2 HPGDS HBD HSD11B1 HAMP USF1 CDKN1A AKR1A1 PDK4 BAX DYSF CXCL10 MUC3B CXCR4 ABCB11 OSTF1 ATF4 IRS2 CD163 BBC3 AQP9 ELOVL6 TNF LBP PPIG TEX36 IL6R INSR CYCS LIPE NOS2 SUCNR1 SFRP5 NR1H4 GPX1 NOX4 POLR2D PANX1 TLR6 SLC10A1 TNFRSF1A ATF6 RB1CC1 LMNA GHRL MTOR AFP MMP2 ABCC3 OGG1 TBP IL6ST HSPB1 TMBIM6 TUBA8 CACNA2D1 CRLF1 GCK SLIT2 STAT1 MBOAT7 REL FASN CDKN3 SOD2 TGFBR2 AUP1 CNR2 SLC25A13 HADHA MDM2 CYP2J2 HGF PPARGC1A RNF114 IGF1 SHC1 GPLD1 CXCL8 RORA HSPA5 MMP10 CCR1 ANGPTL3 APOA1 LTBP3 HSD17B13 RPTOR HP ST8SIA1 CYLD NCAN AIFM1 GH1 GGT1 TRPC4AP PARVB CHST2 MAPK8 NFE2L2 RBP4 INHBA LCN1 LDLR PKM FST ENPP1 TRIM47 LPA HDAC8 SMAD4 GHR ELANE AHDC1 AREG CRP IL1RN PRKAB1 FOXP3 SAMM50 BMP6 MBL2 SLC23A1 ANO6 TFAP2A CYP2E1 APP CYBA LOX CTNNB1 GLUD1 LUM CD40LG SOD1 FARP1 RPS27A TP53BP2 APOA2 PNPLA3 HERC4 PLIN1 FANCG CCL21 S100A9 LCAT ALB ACTC1 SOCS2 NR1H3 PLIN2 BCL2 DNMT3A VEGFB ABCA1 PPP2CA ACACB MT-ND6 BUB1B ADRB1 CAT SPARC SULT2A1 CYP17A1 MMP1 VCAM1 IRF1 WWTR1 VTN G6PC1 MAP3K7 PEPD SERPINB3 LTF CSF1 UCP1 SIPA1L3 CHIT1 LCN2 GPNMB UCP2 GSTT1 SLC1A2 LPL PRMT7 TCF7L2 CHRNA4 APOA5 CTSD IL2 CDKN2A STAM SPP1 LOXL2 ERAS CEBPA STUB1 MSR1 UBXN1 POSTN HMGB1 SELE PRKCQ GRK2 ONECUT2 SEL1L3 A2M PEMT FAS LEP EGFR NNMT GCG NR1I2 NR0B2 LPIN1 PTPN11 CYP2A6 H6PD CYP2B6 ETS2 APOB INS CER1 IL1A JAZF1 LIPA PRKAA1 CYP2C9 LITAF XPO4 MST1 SPINK1 E2F1 UBQLN4 TM6SF2 FCGR3B IFNL3 CXCR3 CYP2C19 PDGFRB MYC IGFBP1 KRT19 RAF1 EHBP1L1 CETP IL1B GLP1R IL18 CPT1A PRKCD ADIPOR2 CMKLR1 TIMP1 HTT SREBF2 MLXIPL IGF1R JAG1 TNC CASP3

Column: mmc1.xlsx-DRAR-CPI-Unnamed_3
Caption: Supplementary data 1
Genes (129): PIK3R1 CTSG MASP2 JAK3 NR1I3 SERPINA1 FABP7 CLK3 IMPA2 YARS1 SORD GMPR2 PDPK1 TTR VDR ANXA3 GSK3B FCER1A ACE2 RFK SENP1 FKBP1B SIRT5 LTA4H LGALS7 ACE CASP7 ADH5 AKT1 ANXA5 CRAT CA12 CD81 PAK6 ADH1A PREP TPH1 CA2 ADH1C IMPDH2 SULT2A1 DHFR B4GALT1 CD44 GSTA3 NTRK1 NR3C1 GSTA1 HSP90AA1 NTRK2 PDE4D ACAT1 TRAF2 FGFR2 CD1A CBS NR5A1 SIRT2 GNMT PDK2 CASP8 AURKA GM2A GSTP1 TOP2A IL10 TPI1 S100A9 GSTO1 GSTM1 GSTM2 F10 CLC HRAS REN ME2 FABP4 RGS17 IMPA1 ELANE HINT1 G6PD OAT ODC1 ADH1B RXRB MAPKAPK2 HSD11B1 F2 SOD1 NR1I2 CETP FKBP1A CA1 ANG KIF11 PON1 INS IMPDH1 PDE5A GC PARP1 CSK GSTT2B BLVRB AASDHPPT TK1 PCTP C1R RPS6KA1 PRDX2 CTSD IGF1R CX3CL1 EPHX2 CSF2RB SHMT1 DAPK1 PRKACA MAPK1 BCHE BMP2 HSD17B1 CDA CASP1 CA3 TYMS EPHA2 TNK2

Column: mmc1.xlsx-SwissTargetPrediction-Unnamed_1
Caption: Supplementary data 1
Genes (66): CDK9 ITGAL GABRG2 FABP1 MAPK9 LRRK2 PRKCD CHEK1 MAPK10 CREBBP IMPDH2 ALPL CHRNA4 ERN1 CA7 GABRA1 GABRA5 DPP4 PTGS1 CDK2 SLC5A4 GPBAR1 AR ROCK1 CDK5 IMPDH1 JAK1 ADAM17 ACVRL1 PDE10A G6PD ROCK2 POLA1 CCNC CA12 GLUL WEE1 ICAM1 MAP2K1 BRD4 PDCD4 PYGL AXL PRKCE PLK4 CDC42BPA OPRM1 MKNK2 NR3C2 CDK8 JAK2 EIF2AK3 FLT3 MAP3K14 IL6 PGR CDK1 PRKCA GABRB3 EPHX2 MAPK14 GABRA3 ITGB2 SLC5A1 MAPK8 TTL

Column: mmc1.xlsx-DrugBank-Unnamed_1
Caption: Supplementary data 1
Genes (5): NFKB2 NFKB1 TNF IL6 IL1B

Column: mmc1.xlsx-STITCH-Table_S1_Predicted_targets_of_Andro
Caption: Supplementary data 1
Genes (9): HCAR3 RGS6 TAS2R38 TAS2R50 CCR3 TAS2R14 TAS2R30 TAS2R20 S1PR2

Column: mmc1.xlsx-Total_targets-Unnamed_1
Caption: Supplementary data 1
Genes (203): FKBP1A EPHA2 F10 OAT CASP1 PDK2 MAPK1 INS ANXA3 GABRA5 CTSD CDK1 CA7 SENP1 ANXA5 PGR CDK5 ACE2 TPI1 CRAT RGS6 PDE10A TNK2 ROCK1 NFKB1 LRRK2 FABP1 CD81 CCR3 ADH1B GSTA3 JAK3 GNMT PRKCE HSD17B1 SORD ACVRL1 SHMT1 ITGAL IMPA2 PAK6 EPHX2 GSK3B NR3C2 CSF2RB CLC JAK2 ELANE ADH1A GPBAR1 MAPK9 SLC5A4 GM2A TK1 ADAM17 NR1I2 HINT1 S100A9 TTR CX3CL1 TPH1 RXRB GABRB3 MAP2K1 IMPA1 NTRK1 TAS2R30 ITGB2 EIF2AK3 GC AASDHPPT GSTP1 FABP4 AKT1 RGS17 PDE4D WEE1 PDPK1 MKNK2 HRAS SIRT5 TTL CLK3 CA2 BRD4 GABRA3 PIK3R1 HSD11B1 GABRG2 MAP3K14 TAS2R38 PON1 RPS6KA1 ERN1 ADH1C SOD1 LTA4H PTGS1 HCAR3 GABRA1 CBS CHEK1 IL10 CETP CD1A GSTT2B IL1B DPP4 ADH5 PRKACA CDK2 CDK8 AXL RFK NR5A1 CASP8 POLA1 GMPR2 CCNC CDC42BPA PRKCA SULT2A1 ME2 AR TYMS FABP7 SIRT2 MAPKAPK2 ROCK2 IMPDH1 PRDX2 CASP7 ANG TAS2R20 BCHE PRKCD PDE5A BLVRB C1R PARP1 SERPINA1 CDK9 FCER1A CDA PYGL FKBP1B YARS1 NTRK2 TRAF2 F2 ICAM1 FGFR2 FLT3 TOP2A ACAT1 CSK REN ALPL ACE IL6 B4GALT1 AURKA ODC1 SLC5A1 JAK1 CHRNA4 PCTP NR3C1 GSTM2 PLK4 BMP2 GLUL DHFR GSTO1 HSP90AA1 G6PD KIF11 TNF VDR PREP MAPK14 NFKB2 MAPK8 CD44 S1PR2 GSTA1 IMPDH2 IGF1R CA3 CA1 MASP2 PDCD4 OPRM1 TAS2R50 CA12 CTSG LGALS7 TAS2R14 MAPK10 NR1I3 CREBBP GSTM1 DAPK1
